Paper: PMC7953319
Gene lists read by software from the paper's tables and supplementary files (Rummagene). Names were converted to human gene symbols, whatever the organism studied; row order is not kept.

Column: dkaa522.nxml--Unnamed_1
Caption: A total of **1**  Overall susceptibility testing resultsAgentRDZMTZVANCLIMOXRFXFDXMXF
Genes (5): CLU FDX1 MOXD1 RFX1 TNIP1
